Paper: PMC8005147
Gene lists read by software from the paper's tables and supplementary files (Rummagene). Names were converted to human gene symbols, whatever the organism studied; row order is not kept.

Column: cancers-13-01441.nxml--Enzyme
Caption: signaling pathway [204]. The main functions of HPSE in cancer progression are summarized in **Table 3**  The main functions of major glycolytic enzymes in cancer progression. Their prognostic value has been estimated by pan-cancer analysis in all available normal and tumor RNA Seq data from GEO, TCGA and GTex databases [59]. Significant differences of expression in tumor tissues compared to normal expression are marked with red (upregulation) and blue (downregulation) and have been computed by Mann–Whitney U testGlycosidasesHPSEHYAL1HYAL2HYAL3TMEM2CEMIP
Genes (6): HYAL3, HYAL1, HYAL2, HPSE, CEMIP, CEMIP2
